Gene lists read by software from the paper's tables and supplementary files (Rummagene). Names were converted to human gene symbols, whatever the organism studied; row order is not kept.

Genes (14): AMBP, CD83, CDCP1, CEACAM5, CGB3, CSTB, GPA33, MMP12, PGF, PLAUR, PTN, TNFSF13B, VEGFA, WFDC2
Column: main.nxml--Protein; mmc1.docx-0-Protein
Caption: **Table 3**  Associations between pre-diagnostic protein measurements and overall mortality after lung cancer diagnosis, comparing two methods to account for pre-diagnostic lead timeHazard ratio (95% CI)CDCP1WFDC2CD83CGB3TNFSF13BU-PAREp-CAMGal-9PGFCEACAM5CSTBPTNAMBPVEGFAGPA33IL2-RAMMP12MUC-16

Genes (1071): AARSD1, ABHD14B, ABL1, ACAA1, ACAN, ACE2, ACP6, ACTN4, ACVRL1, ADA, ADAM15, ADAMTS13, ADGRE2, ADGRG1, ADGRG2, ADM, AFP, AGR2, AGR3, AGRP, AHCY, AIF1, AIFM1, AIMP1, AKR1B1, AKT1S1, ALCAM, ALDH1A1, ALDH3A1, ALPP, AMBP, AMIGO2, AMN, ANG, ANGPT1, ANGPT2, ANGPTL1, ANGPTL3, ANGPTL4, ANGPTL7, ANPEP, ANXA1, ANXA10, ANXA11, ANXA4, AOC1, AOC3, APBB1IP, APEX1, APLP1, APOM, APP, AREG, ARG1, ARHGAP1, ARHGAP25, ARHGEF12, ARNT, ARSA, ARSB, ARTN, ASAH2, ASGR1, ATG4A, ATP6AP2, ATP6V1D, ATP6V1F, AXIN1, AXL, AZU1, B4GALT1, B4GAT1, BACH1, BAG6, BAMBI, BANK1, BCAM, BCAN, BCL2L11, BCR, BGN, BID, BIRC2, BLVRB, BOC, BRK1, BST1, BST2, BTC, BTN3A2, C1QA, C1QTNF1, C2, CA1, CA12, CA13, CA14, CA2, CA3, CA4, CA5A, CA6, CA9, CADM3, CALCA, CALCOCO1, CALR, CAMKK1, CANT1, CAPG, CARHSP1, CASP2, CASP3, CBL, CBLN4, CCDC80, CCL11, CCL13, CCL14, CCL15, CCL16, CCL17, CCL18, CCL19, CCL2, CCL20, CCL21, CCL23, CCL24, CCL25, CCL27, CCL28, CCL3, CCL4, CCL5, CCL7, CCL8, CCN1, CCT5, CD109, CD160, CD163, CD164, CD177, CD1C, CD200, CD200R1, CD207, CD209, CD22, CD244, CD27, CD274, CD28, CD2AP, CD300C, CD300E, CD300LF, CD300LG, CD302, CD33, CD38, CD4, CD40, CD40LG, CD46, CD48, CD5, CD58, CD59, CD6, CD63, CD69, CD70, CD74, CD79B, CD83, CD84, CD8A, CD93, CD99L2, CDC27, CDCP1, CDH1, CDH15, CDH17, CDH2, CDH3, CDH5, CDH6, CDHR2, CDHR5, CDKN1A, CDNF, CDON, CDSN, CEACAM1, CEACAM3, CEACAM5, CEACAM8, CERT1, CES1, CES2, CETN2, CFC1, CFHR5, CGA, CGB3, CHI3L1, CHIT1, CHL1, CHRDL2, CKAP4, CLEC10A, CLEC11A, CLEC14A, CLEC1A, CLEC1B, CLEC4A, CLEC4C, CLEC4D, CLEC4G, CLEC5A, CLEC6A, CLEC7A, CLIP2, CLMP, CLSPN, CLSTN1, CLSTN2, CLSTN3, CLUL1, CNDP1, CNPY2, CNTN1, CNTN2, CNTN4, CNTN5, CNTNAP2, COCH, COL18A1, COL1A1, COL4A1, COL9A1, COLEC12, COMP, COMT, CPA1, CPA2, CPB1, CPE, CPM, CPVL, CPXM1, CR2, CRADD, CRELD2, CRH, CRHBP, CRIM1, CRIP2, CRIPTO, CRISP2, CRKL, CRNN, CRTAC1, CRTAM, CRX, CSF1, CSF2RA, CSNK1D, CST3, CST5, CST6, CSTB, CTF1, CTRC, CTSC, CTSD, CTSF, CTSH, CTSL, CTSO, CTSS, CTSV, CTSZ, CX3CL1, CXADR, CXCL1, CXCL10, CXCL11, CXCL12, CXCL13, CXCL14, CXCL16, CXCL5, CXCL6, CXCL8, CXCL9, DAB2, DAG1, DAPP1, DCBLD2, DCN, DCTN1, DCTN2, DCTPP1, DDAH1, DDC, DDR1, DECR1, DEFA1, DEFB4A, DFFA, DGKZ, DIABLO, DKK3, DKKL1, DLK1, DLL1, DNAJB1, DNER, DPEP1, DPEP2, DPP10, DPP4, DPP6, DPP7, DRAXIN, DRG2, DSC2, DSG3, DSG4, DUSP3, ECE1, EDA2R, EDAR, EDIL3, EFEMP1, EFNA4, EGF, EGFL7, EGFR, EGLN1, EIF4B, EIF4G1, EIF5A, ELOA, ENAH, ENG, ENO2, ENPP2, ENPP7, ENTPD2, ENTPD5, ENTPD6, EPHA10, EPHA2, EPHB4, EPHB6, EPO, ERBB2, ERBB3, ERBB4, ERBIN, EREG, ERP44, ESAM, ESM1, EZR, F11, F7, FABP2, FABP4, FABP9, FADD, FAM3B, FAM3C, FAP, FAS, FASLG, FBP1, FCAR, FCER2, FCGR2A, FCGR3B, FCN2, FCRL1, FCRL3, FCRL5, FCRL6, FCRLB, FES, FETUB, FGF19, FGF2, FGFBP1, FGFR2, FGR, FHIT, FKBP1B, FKBP4, FKBP5, FKBP7, FLI1, FLRT2, FLT1, FLT3, FLT4, FOLR1, FOLR2, FOLR3, FOSB, FOXO1, FOXO3, FRZB, FSTL3, FUCA1, FURIN, FUS, FUT8, FXYD5, GAL, GALNT10, GALNT2, GALNT3, GALNT7, GAMT, GAS6, GBP2, GCG, GCNT1, GDF15, GDNF, GFER, GFRA2, GFRA3, GGA1, GGT5, GH2, GHRL, GKN1, GLB1, GLO1, GLRX, GNLY, GOPC, GP1BA, GP6, GPA33, GPC1, GPNMB, GRAP2, GRN, GSAP, GSTP1, GUSB, GZMA, GZMB, GZMH, HAGH, HAO1, HAVCR1, HAVCR2, HBQ1, HCLS1, HDGF, HEXA, HEXIM1, HGF, HLA-E, HMBS, HMOX1, HMOX2, HNMT, HPGDS, HS3ST3B1, HS6ST1, HSD11B1, HSP90B1, HSPB6, HSPG2, HTRA2, ICA1, ICAM1, ICAM2, ICAM3, ICAM4, ICOSLG, IDUA, IFI30, IFNG, IFNGR1, IFNGR2, IFNL1, IFNLR1, IGF1R, IGF2R, IGFBP1, IGFBP3, IGFBP6, IGFBP7, IGFBPL1, IGSF3, IKBKG, IKZF2, IL10, IL10RA, IL10RB, IL12B, IL12RB1, IL13, IL13RA1, IL15, IL16, IL17A, IL17C, IL17D, IL17F, IL17RA, IL17RB, IL18, IL1B, IL1R1, IL1R2, IL1RN, IL20RA, IL27, IL2RB, IL32, IL33, IL36R, IL3RA, IL4, IL4R, IL5, IL6, IL6R, IL7, IL7R, ILKAP, IMPA1, ING1, INHBC, INPP1, INPPL1, IQGAP2, IRAG2, IRAK1, IRAK4, IRF9, ISLR2, ITGA11, ITGA5, ITGA6, ITGAM, ITGAV, ITGB1, ITGB1BP1, ITGB1BP2, ITGB2, ITGB5, ITGB6, ITGB7, ITM2A, JAM2, JCHAIN, JUN, KAZALD1, KIFBP, KIR2DL3, KIR3DL1, KIRREL2, KIT, KITLG, KLB, KLK10, KLK11, KLK12, KLK13, KLK4, KLK6, KLRD1, KPNA1, KRT19, KYAT1, KYNU, L1CAM, LACTB2, LAG3, LAIR1, LAIR2, LAMA4, LAMP3, LAP3, LAT, LAT2, LAYN, LCN2, LEP, LEPR, LGALS7, LGMN, LHB, LIF, LIFR, LILRA5, LILRB1, LILRB2, LILRB4, LILRB5, LPL, LRIG1, LRP1, LRP11, LRRN1, LSP1, LTA, LTA4H, LTBP2, LTBR, LXN, LY75, LY9, LYAR, LYN, LYPD1, LYPD3, LYVE1, MAD1L1, MAEA, MAGED1, MANF, MANSC1, MAP2K6, MAP4K5, MARCO, MASP1, MATN2, MATN3, MAX, MB, MBL2, MCFD2, MDGA1, MEGF9, MEP1B, MEPE, MERTK, MESD, MET, METAP1, METAP1D, METRNL, MFAP5, MFGE8, MGMT, MIA, MIF, MILR1, MLN, MMP10, MMP12, MMP2, MMP3, MMP7, MMP9, MOG, MPO, MRC2, MSLN, MSMB, MSR1, MVK, MYO9B, MYOC, NAA10, NAAA, NADK, NAMPT, NBL1, NBN, NCAM1, NCAN, NCF2, NCLN, NCR1, NCS1, NDRG1, NECTIN2, NECTIN4, NEFL, NELL1, NF2, NFATC1, NFATC3, NFKBIE, NGF, NID1, NID2, NINJ1, NMNAT1, NOMO1, NOS3, NOTCH1, NPDC1, NPM1, NPPB, NPPC, NPTXR, NPY, NQO2, NRP1, NRP2, NRTN, NT5C3A, NTF3, NTF4, NTRK2, NTRK3, NUB1, NUCB2, NUDT5, NXPH1, OMD, OMG, OPTC, OSM, OSMR, P4HB, PADI2, PAEP, PAG1, PAK4, PAM, PAMR1, PAPPA, PARK7, PARP1, PCDH1, PCDH17, PCOLCE, PCSK9, PDCD1, PDCD1LG2, PDGFC, PDGFRA, PDGFRB, PDP1, PEAR1, PEBP1, PECAM1, PFDN2, PFKM, PGF, PGLYRP1, PHOSPHO1, PI3, PIK3AP1, PILRA, PILRB, PLA2G10, PLA2G4A, PLA2G7, PLAUR, PLIN1, PLTP, PLXDC1, PLXNA4, PLXNB1, PLXNB2, PLXNB3, PMVK, PODXL, PODXL2, PON2, PON3, PPIB, PPM1B, PPP1R2, PPP1R9B, PPP3R1, PPY, PRCP, PRDX1, PRDX3, PRDX5, PRDX6, PREB, PRELP, PRKAB1, PRKCQ, PRKRA, PROC, PROK1, PRSS2, PRSS27, PRSS8, PRTFDC1, PRTG, PRTN3, PSG1, PSIP1, PSMA1, PSMD9, PSME1, PSPN, PTH1R, PTK7, PTN, PTP4A1, PTPN1, PTPN6, PTPRF, PTPRJ, PTPRM, PTPRS, PTS, PTX3, PVALB, PVR, PXN, QDPR, QPCT, RAB6A, RARRES1, RARRES2, RASA1, RASSF2, RBKS, RCOR1, REG1A, REG3A, REG4, RELT, REN, RET, RETN, RFNG, RGMA, RGMB, RGS8, RIGI, RNASE3, RNF31, ROBO1, ROBO2, ROR1, RP2, RPS6KB1, RRM2B, RSPO1, RSPO3, RTN4R, S100A11, S100A12, S100A16, S100A4, S100P, SAA4, SCAMP3, SCARA5, SCARB2, SCARF1, SCARF2, SCG2, SCGB1A1, SCGB3A1, SCGB3A2, SCGN, SCLY, SDC1, SDC4, SELE, SELL, SELP, SELPLG, SEMA3F, SEMA4C, SEMA7A, SERPINA12, SERPINA5, SERPINA7, SERPINA9, SERPINB6, SERPINB8, SEZ6L, SEZ6L2, SFRP1, SFTPA1, SFTPD, SH2B3, SH2D1A, SIGLEC1, SIGLEC10, SIGLEC6, SIGLEC7, SIRPB1, SIRT2, SIRT5, SIT1, SKAP1, SLAMF1, SLAMF7, SLAMF8, SLITRK2, SLITRK6, SMAD1, SMOC1, SMOC2, SMPD1, SNAP23, SNAP29, SNCG, SOD1, SOD2, SORCS2, SORT1, SOST, SPARC, SPARCL1, SPINK1, SPINK4, SPINK5, SPINT1, SPINT2, SPOCK1, SPON1, SPON2, SPP1, SPRY2, SRC, SRP14, SRPK2, SSC4D, ST3GAL1, ST6GAL1, STAMBP, STC1, STIP1, STK4, STX16, STX6, STX8, STXBP3, SULT1A1, SULT2A1, SUMF2, TACC3, TACSTD2, TAFA5, TANK, TBCB, TBL1X, TCL1A, TCL1B, TCN2, TDRKH, TEK, TF, TFF2, TFF3, TFPI, TFPI2, TGFA, TGFBI, TGFBR2, TGFBR3, TGM2, THBS2, THBS4, THOP1, THPO, TIE1, TIGAR, TIMD4, TIMP1, TIMP4, TINAGL1, TLR3, TMPRSS15, TMPRSS5, TMSB10, TNC, TNF, TNFAIP8, TNFRSF10A, TNFRSF10B, TNFRSF10C, TNFRSF11A, TNFRSF11B, TNFRSF12A, TNFRSF13B, TNFRSF13C, TNFRSF14, TNFRSF19, TNFRSF1A, TNFRSF1B, TNFRSF21, TNFRSF4, TNFRSF6B, TNFRSF9, TNFSF10, TNFSF11, TNFSF12, TNFSF13, TNFSF13B, TNFSF14, TNNI3, TNR, TNXB, TOP2B, TP53, TPMT, TPP1, TPPP3, TPSAB1, TPT1, TRAF2, TREM1, TREML2, TRIM21, TRIM5, TRRAP, TSHB, TSLP, TUBGCP5, TXLNA, TXNDC15, TXNDC5, TYMP, TYRO3, UBAC1, UBE2F, UMOD, UNC5C, USO1, USP8, VAMP5, VASH1, VASN, VAT1, VCAM1, VCAN, VEGFA, VEGFD, VIM, VMO1, VPS37A, VPS53, VSIG2, VSIG4, VSTM1, VWA1, VWC2, WAS, WASF1, WASF3, WFDC2, WFIKKN1, WFIKKN2, WIF1, WNT9A, WWP2, XCL1, XG, XPNPEP2, YES1, YTHDF3, ZBTB16, ZBTB17
Column: mmc2.csv--Supplementary_Table_4_Hazard_ratios_and_95_CIs_for_the_association_between_protein_markers_and_overall_mortality_in_6_cohorts_and_lung_cancer_mortality_in_4_cohorts
Caption: Supplementary Table S4

Genes (21): ADA, ADM, CASP2, CCL13, CCL2, CCT5, CDCP1, CEACAM5, CGB3, CHI3L1, CNPY2, CTSL, GAMT, ING1, MAGED1, PFDN2, TNFAIP8, TNFRSF10B, UMOD, VEGFA, VPS53
Column: mmc1.docx-2-Protein
Caption: Supplementary Tables S1–S3 and Supplementary Figs. S1 and S2

Paper: PMC10232655
